Gene lists read by software from the paper's tables and supplementary files (Rummagene). Names were converted to human gene symbols, whatever the organism studied; row order is not kept.

Genes (14): KRAS, DEPTOR, RB1, CCNE1, MAP2K3, MECOM, ALG8, MYC, BCL2L1, WWOX, MAP2K4, ANKRD11, ZMYND8, NF1
Column: 1755-8794-5-47-S5.xlsx-Sheet1-Unnamed_9
Caption: should overlap to some degree with these reported genes. We compiled a list of **5**  Additional file 5: Table S3Summary of comparison with TCGA  Click here for file

Paper: PMC3567940
